Gene lists read by software from the paper's tables and supplementary files (Rummagene). Names were converted to human gene symbols, whatever the organism studied; row order is not kept.

Genes (9): CASP1 GLI2 ALAD RAB5A WNT3A PIK3R1 MAP1LC3B HFE NLRP3
Column: v1.xml-Table_3-Node

Genes (7): ALAD HFE PIK3R1 MAP1LC3B RAB5A GLI2 WNT3A
Column: v1.xml-Table_4-Node_Event

Paper: PMC13802508
